Paper: PMC4505893
Source: Rummagene, which extracts columns of genes from supplementary tables. Genes are given as human symbols even where the study used another organism, and not in the table's order.

Column: pone.0132736.s001.xlsx-Ark1-Unnamed_1; pone.0132736.s001.xlsx-Ark1-Unnamed_11
Caption: for the four alternative fusion transcripts of ZEB2-BCL11B which were found with FusionCatcher (see **S1 Table**)  Fusion transcripts identified using FusionCatcher.Fusion transcripts detected using FusionCatcher.(XLSX)  Click here for additional data file
Genes (92): AGO2 ANAPC15 ARHGAP25 ARHGEF18 ARHGEF7 ARMC6 ARNT ARPC2 CBFA2T3 CHD4 CHST12 CLN6 COMMD7 COQ8B CRELD1 CTBS CXCR4 CYTIP DEF6 DPY19L2 EDF1 ELAVL1 EMC3 FADS1 FARSA FUT7 GNA15 GRAMD1A GRK6 HERC2 HERC3 IL9R INPP5D ITFG2 JAK3 LPCAT3 LSP1 MAEA MAML1 MED12 METTL23 MGRN1 MPV17 MSL1 MZB1 NCKAP1L NKG7 NOC4L OAZ1 P2RX1 P2RY8 PABPC1 PABPN1L PANX2 PBRM1 PFAS PFKP PGGHG PIM2 PPP1R21 PPP6R2 PRPSAP1 PSMD8 PTBP1 PTPN22 RABGEF1 RBAK-RBAKDN RNF123 S1PR4 SLC16A3 SLC66A2 SMG1 SPCS2 ST3GAL1 SZT2 TBCD TTLL8 UBE2J2 URAD UVSSA VAC14 VAMP1 VAV1 WIZ WNT10B XRCC1 ZBTB7A ZC3H3 ZDHHC5 ZEB2 ZNF141 ZNF718

Column: pone.0132736.s001.xlsx-Ark1-Unnamed_2
Genes (84): ABCA2 ADGRE1 AGO2 AKAP8L ARF3 ARL6IP1 ASMTL ATG16L1 AZU1 BCL11B C1QTNF12 C20orf203 CALML4 CAMKK1 CASC3 CDX2 CTBP1 CTDP1 CTSK DAZAP1 DPY19L2 EEF1D EEF2 EIF1B ERMN ETFB ETHE1 FBRSL1 GALNS GNG5 GPBAR1 HNRNPA1L2 IFITM2 IL17REL ING5 INSL3 LAMTOR1 MAEA METRNL MFSD11 MTSS2 NCLN NDRG1 NEU3 NLGN3 NOP2 NT5DC2 NUDT16L1 NUMBL PABPN1L PDE1B PHB2 PMS2 PPARD PRR7 PRRT3 PTMA QRICH2 RABGEF1 RABL6 RANGRF RHNO1 RNF123 RSBN1 SAXO5 SCN1B SELENOO SLC23A1 SLC25A42 SLC35A2 SPRED3 SQSTM1 STON1 SYCE2 TEX29 TIMM44 TMEM258 TMX2 TNNT3 TRABD UCN ZNF141 ZNF595 ZNF746

Column: pone.0132736.s001.xlsx-Ark1-Unnamed_12
Genes (82): ABCA2 ADGRE1 AKAP8L ARF3 ARL6IP1 ASMTL ATG16L1 AZU1 BCL11B C1QTNF12 C20orf203 CALML4 CAMKK1 CASC3 CDX2 CTBP1 CTDP1 CTSK DAZAP1 DPY19L2 EEF1D EEF2 EIF1B ERMN ETFB ETHE1 FBRSL1 GALNS GNG5 GPBAR1 HNRNPA1L2 IFITM2 IL17REL ING5 INSL3 LAMTOR1 MAEA METRNL MFSD11 MTSS2 NCLN NDRG1 NEU3 NLGN3 NOP2 NT5DC2 NUDT16L1 NUMBL PABPN1L PDE1B PHB2 PPARD PRR7 PRRT3 PTMA QRICH2 RABGEF1 RABL6 RANGRF RHNO1 RNF123 RSBN1 RTP5 SAXO5 SCN1B SELENOO SLC23A1 SLC25A42 SLC35A2 SPRED3 SQSTM1 STON1 SYCE2 TEX29 TIMM44 TMEM258 TMX2 TNNT3 TRABD UCN ZNF141 ZNF746

Column: pone.0132736.s002.xlsx-Ark1-Unnamed_12
Caption: ZEB2-BCL11B. Using ChimeraScan with the same fastq file, 263 potential fusion transcripts were found (**S2 Table**)  Fusion transcripts identified using ChimeraScan.Fusion transcripts detected using ChimeraScan.(XLSX)  Click here for additional data file
Genes (164): ABRAXAS1 AFG2B AGO1 AMDHD2 ANAPC15 ANKRD36 ANKRD36B ANO6 ANXA6 ARF3 ARHGEF18 ARHGEF7 ATP2A3 BACH1 BACH2 BMAL1 BPTF BRD1 BRWD1 C2orf68 CAMK2G CBFA2T3 CCDC159 CHD4 CLN6 CNPY3 COMMD7 CTDP1 CTSD CYFIP2 CYTH1 CYTIP DCUN1D2 DEF6 DIP2A DNAJC4 EDF1 EIF3C ELAVL1 ELP6 EXOC3 FAAP20 FARSA FBXL19 FBXO25 FBXO46 FHL3 FUT7 GALNT9 GALT GMIP HARS2 HILPDA HSD17B11 IL9R INPP5K JAK3 KANSL1 KAT6A KLF1 KLF16 KLHDC4 KLHL12 KLHL22 KLHL26 LMAN2 LRCH4 LTO1 MAEA MAP2K5 MBD1 MCEMP1 MED22 MFGE8 MGRN1 MOB3B MRPL20 MXD3 MYO3B MZB1 NAIP NBN NFATC3 NIBAN3 NKG7 NOC4L NRROS NSUN4 OMA1 P2RY8 PABPN1L PACSIN2 PANX2 PARG PEX26 PFKFB3 PILRB PKD1 PLEKHO2 POLE POLR2J2 POLR2J3 PPCS PPP6R2 PRKCH PRR14L PTBP1 PTPN22 RAD50 RASA3 REST RGPD3 RIPK3 RNASET2 RRM2 RTF2 SDF4 SERF1A SHANK3 SIDT2 SIRT7 SKIC2 SLC16A3 SLC25A33 SLC25A44 SLC35E2B SMARCA2 SMDT1 SMG1 SMN1 SNU13 SORBS3 SPIN1 SPINT2 SPOP SPPL2B ST3GAL1 STAG3 STARD3 STX16 TIMM23 TLK2 TMC6 TNPO2 UBE2J2 UBE2Q2 URAD USP11 USP36 VAV1 VPS36 VPS45 WDR6 WIZ WNT10B YWHAB ZC3H3 ZEB2 ZNF107 ZNF292 ZNF580 ZNF581 ZNF628 ZNF713

Column: pone.0132736.s002.xlsx-Ark1-Unnamed_13
Genes (164): ABCA2 ACAP3 ACR ADCY4 ADGRE1 ADPRHL1 AGAP4 AGAP5 AGO2 AGO3 AKAP8L AMZ2 ANKDD1A ANKLE2 ARF3 ARFGAP3 ARL17A ARL6IP1 ASMTL ATP6V1E2 ATXN2L AZU1 BCL11B C19orf33 C1QTNF12 C1QTNF3 C20orf203 CALML4 CASTOR2 CCDC106 CCDC30 CCNL2 CDR2 CDX2 CFAP53 COLGALT1 COXFA4L3 CRTC1 CSNK1G2 CTBP1 CXCR4 CYFIP1 CYTH1 DAPK1 DIP2A DNASE2 EEF1D EFCAB3 EP400 EQTN ERMN ETFB FAAH FBRSL1 FBXO22 FBXW9 FKBP11 FOSL2 GALNS GCC2 GGCT GLUL GNMT GTF2H2 GTF2H2C GTF2IRD2 GTF2IRD2B HAPLN3 HELQ HLA-B HSD17B13 IFITM10 IL11RA IL13 INSL3 ITGB1 KANK3 KCTD1 LAMTOR1 LLPH LPAR2 LSM12 METRNL MRPS17 MVB12A MXD3 MYO18A MYO18B MYO1C NAT14 NBPF1 NDRG1 NDST2 NFIL3 NOP2 NPEPL1 NUDT16L1 ORAI3 P2RX1 PABPC1L PABPN1L PCYT2 PDLIM2 PDPK1 PIGX PILRB PISD PLA2G15 PLEKHO1 PLPPR2 PMF1 PNRC1 POLR2B POLR2J2 POLR2J3 PPARD PPIL4 PSMG1 RAB24 RABIF RABL6 RC3H2 REC8 REXO1 RPS6KA2 RRM2 RSBN1 SAP25 SAXO5 SCAP SCARF2 SELENOH SELENOO SET SF3A3 SKI SKOR1 SLC23A1 SLC66A2 SNRPD2 SPART STAG3 SURF6 SYCE2 TAGLN TCAP THSD1 TIMM44 TMC6 TMEM150A TMEM201 TNFRSF4 TNIP1 TRABD TRAPPC5 TUBA8 USP36 VEGFB WASHC1 WHR1 ZMAT2 ZNF121 ZNF580 ZNF75D
